Paper: PMC2875024
Source: Rummagene, which extracts columns of genes from supplementary tables. Genes are given as human symbols even where the study used another organism, and not in the table's order.

Column: gkq024_nar-01843-met-g-2009-File004.xls-T3_vs_NT1-Common
Caption: [Supplementary Data]
Genes (534): ABLIM1, AKAP17A, ALYREF, AMER1, AMOTL2, AMPD2, ANAPC11, ANKRD54, ANP32A, AP3S1, APMAP, AREG, ARF1, ARHGAP45, ARL2BP, ARL6IP1, ARL8B, ARMC1, ATG5, ATP1A1, ATP1B1, ATP5F1E, ATP5IF1, ATP5MC2, ATP5MC3, ATP5MG, ATP5MK, ATP5PD, ATP5PO, ATP6V0C, ATP6V1F, B4GALT3, BBC3, BCAM, BRI3, BTF3, BTG3, BTG4, BUD31, BZW2, C1QBP, C1orf115, C6orf62, CACNA2D3, CACNG6, CALCOCO2, CALM2, CAMK2N2, CAMKK2, CAPN2, CAPZA1, CARS2, CBX3, CC2D1A, CCDC86, CCT2, CCT4, CCT5, CCT7, CCT8, CD44, CD63, CD81, CDC20, CDH3, CDK2, CDKN2D, CEBPG, CELSR1, CEP20, CHCHD2, CHSY1, CKAP4, CKS2, CLDN18, CLDN4, CLPP, CLTC, CNPY2, COA4, COPZ1, COX4I1, COX6A1, COX6B2, COX7A2, COX7C, COXFA4, CRNN, CSE1L, CTNNAL1, CUTA, CYB5R3, DAP, DAP3, DAZAP1, DAZAP2, DCP1A, DCUN1D5, DDT, DDX46, DET1, DHX9, DNAJA3, DNAJC9, DNMT1, DNPH1, DSTN, DTYMK, DUSP1, DUSP5, DVL1, EBNA1BP2, ECI1, EDC4, EED, EEF1B2, EEF1D, EEF2, EHD4, EIF1, EIF2S2, EIF3A, EIF3B, EIF3H, EIF3J, EIF3K, EIF4A1, EIF4H, ELAVL1, ELOC, EMC7, EMC8, EMG1, EMP2, EN2, EP300, EPCAM, EPS8L2, ERLIN1, ERRFI1, ETF1, ETFA, EZH2, F11R, FARSB, FAU, FBL, FBRS, FGFR4, FHL2, FLNA, FPR2, FRG1, FTH1, GABARAPL2, GAS2L1, GBP6, GCSH, GDF15, GGA1, GHITM, GLOD4, GOLM1, GPBP1, GPR162, GPX1, GSTP1, H2AZ1, H2AZ2, HCN2, HEBP1, HECTD1, HERPUD1, HGS, HIBCH, HINT1, HK1, HLA-C, HM13, HMGA2, HMGB2, HNRNPA3, HNRNPF, HNRNPM, HNRNPU, HOXA3, HOXB6, HSP90B1, HSPA5, HSPA8, HSPA9, HSPD1, HSPE1, HSPH1, HTR6, HYPK, ID1, IER2, IER5, IGFBP2, IMMT, IMP3, IMPDH2, IQGAP1, ISCA2, ISG15, JPT1, JUNB, JUND, KGD4, KHDC4, KIF21A, KLF2, KRT10, KRT18, KRT19, KRT73, KRT8, LAMP1, LAPTM4B, LARP1, LBR, LDHB, LMNB2, LSM7, MAD2L1BP, MAEA, MAN2A1, MANEAL, MAP3K10, MCM2, MCM3, MCM7, MDH1, MDH2, MED13L, MED4, METAP2, MFF, MFSD12, MIF, MLLT11, MOGS, MOSPD1, MPHOSPH6, MPRIP, MRFAP1, MRPL16, MRPL43, MRPL46, MRPS12, MRPS15, MRPS16, MRPS18B, MRPS18C, MRPS24, MRPS35, MRPS5, MRPS9, MRTFB, MT-CO1, MT-ND3, MT1A, MT1B, MT1E, MT1G, MT1M, MT2A, MTHFD2, MUC2, MYBL2, MYC, MYEF2, N4BP2L2, NAP1L1, NASP, NCSTN, NDUFA6, NDUFAF3, NDUFB10, NDUFB4, NDUFB8, NDUFB9, NDUFS3, NDUFS5, NEDD8, NF2, NFKBIA, NGRN, NIPA2, NME2, NOA1, NOLC1, NOP16, NOP53, NQO1, NR2F1, NR2F2, NUCLEOLIN, NUDT5, NXT1, OAZ1, OCIAD2, OGA, OR8S1, PAICS, PARK7, PCBP1, PCDHGA8, PCLAF, PDE1C, PDIA4, PHB2, PHLDA1, PHLDA2, PIF1, PIGG, PIP5K1C, PLCD3, PLEKHG3, PLEKHJ1, PLP2, PLS1, PLSCR3, POLE3, POLR2A, POLR2H, POLR2J2, POLR2L, POP7, PPA1, PPIC, PPM1G, PPP1R14B, PPP1R3B, PPP1R8, PPP2CA, PPP2CB, PRDX4, PRDX6, PRR13, PRSS8, PRTFDC1, PSMA4, PSMA6, PSMB1, PSMC1, PSMD14, PTMA, PTRH2, PTTG1, PUM2, PWP1, QDPR, QTRT2, RAB4A, RABGAP1L, RABGGTB, RANBP1, RARS1, RBM8A, RCC1L, REEP5, REPS1, RETREG2, REXO2, RGS5, RHEB, RHOA, RNH1, RPL10A, RPL11, RPL12, RPL14, RPL15, RPL17, RPL18, RPL19, RPL22, RPL23A, RPL24, RPL26L1, RPL27, RPL30, RPL31, RPL34, RPL35A, RPL36, RPL36A, RPL37A, RPL38, RPL39, RPL7A, RPLP0, RPLP1, RPS10, RPS11, RPS12, RPS13, RPS14, RPS15A, RPS16, RPS17, RPS2, RPS20, RPS21, RPS23, RPS25, RPS27, RPS29, RPS3, RPS6, RPS7, RRM1, RRM2, RTRAF, RXRG, SAE1, SCARB1, SCRIB, SDF2L1, SEC11A, SELENOK, SELENOW, SF1, SFPQ, SGMS2, SGPP1, SHISA5, SIVA1, SKP1, SLC12A7, SLC16A3, SLC16A5, SLC19A2, SLC25A19, SLC25A3, SLC25A5, SLC27A1, SLC5A2, SLIRP, SNRPD1, SNRPG, SOD1, SORCS3, SP100, SPEG, SQOR, SREBF1, SRP14, SRSF3, SRSF9, SSB, SSBP1, SSR1, SSR2, STAT6, STIP1, STMN1, STMN3, STRAP, STX3, SUMO1, TARDBP, TBCA, TCEAL9, TCF3, TCP1, TEX28, TEX55, TFB1M, TGFA, TIMM13, TIMP1, TK1, TMA7, TMEM184B, TMEM230, TMEM9B, TMX1, TNFRSF1A, TNFSF14, TOMM7, TP53, TPD52, TPM3, TRAP1, TRAPPC2, TRIAP1, TRIB3, TRIP6, TRIT1, TRMT10C, TSPAN5, TUBA1B, TUBA4A, TUBB6, TXN, TXNDC17, TYMS, U2AF1, UBA52, UBC, UBE2E3, UBE2V2, UHRF1, UNG, UQCR10, UQCR11, UQCRH, UQCRQ, UTP14C, VGF, WAC, WDFY2, WDR75, WDR90, XPO1, YBX1, YTHDF1, YY1AP1, ZDHHC20, ZDHHC21, ZFP36L1, ZFPM1, ZMPSTE24, ZNF184, ZNF516, ZNF579, ZNF598, ZNF629, ZNF664, ZNF706, ZNF791

Column: gkq024.nxml--Gene_name
Caption: by microarray analysis are in good correlation (P < 0.02) with real-time qRT-PCR results (**Table 2**)  Comparison of microarray and qRT-PCR results (two sided Pearson correlation analysis P = 0.02)RRM1OAZ1TK1EIF4APSMC1RPS3STIP1HSPA5STX3NEDD8
Genes (9): HSPA5, NEDD8, OAZ1, PSMC1, RPS3, RRM1, STIP1, STX3, TK1
